Source: Rummagene, which extracts columns of genes from supplementary tables. Genes are given as human symbols even where the study used another organism, and not in the table's order.

Genes (6): BRD2, CX3CL1, GLYAT, MECP2, MGP, NTS
Column: pone.0022844.s004.xls-Human_seasonal-Unnamed_14
Caption: glycosylation for human seasonal H1N1 virus can be separated into several phases (Table S1, **Table S2**)  The potential glycosylation sites of NA in H1N1 influenza viruses from different hosts. The sequence in each unit of table represents the corresponding sequon of each site. The potential glycosylation sites were highlighted by filling the units in yellow.(XLS)  Click here for additional data file

Paper: PMC3145772
